Paper: PMC10815196
Gene lists read by software from the paper's tables and supplementary files (Rummagene). Names were converted to human gene symbols, whatever the organism studied; row order is not kept.

Column: ijms-25-00820.nxml-Table_1-Gene_Name
Genes (5): PTPRB PTPRH PTPRQ PTPRO PTPRJ
